Paper: PMC9217787 (part 2 of 3)
Gene lists read by software from the paper's tables and supplementary files (Rummagene). Names were converted to human gene symbols, whatever the organism studied; row order is not kept.

Column: mmc2.xlsx-Sheet1-sev_log-2
Caption: Supplementary Table 1. Gene symbols
Genes (1796): AARSD1 AATF ABCB1 ABCC10 ABCF3 ABCG2 ABHD12 ABHD14A ABHD14B ABI2 ABI3 ABLIM2 ABO ACOD1 ACRBP ACSS1 ACTL7A ACTL8 ACTMAP ACY1 ADA ADA2 ADAM30 ADARB1 ADAT1 ADCK5 ADGRA1 ADGRD2 ADGRF1 ADGRF3 ADGRL1 ADIPOR2 ADORA3 ADPRS AFG1L AFG3L2 AGPAT3 AHNAK AIDA AIFM3 AIP AIRE AJM1 AK5 AKAP3 AKAP7 AKIRIN1 AKR7L AKT2 AKT3 ALDH1A1 ALDH2 ALG5 ALKBH3 ALKBH6 ALS2CL ALYREF AMIGO1 AMPD2 AMT ANAPC11 ANKMY1 ANKRD36B ANKRD36C ANKRD39 ANKRD46 ANKRD52 ANKRD62 ANKS3 ANXA1 AP2M1 APBA2 APBA3 APEX2 APLF APOC2 AQP5 AQR ARAF ARF5 ARFIP2 ARHGAP22 ARHGAP26 ARHGEF10 ARHGEF9 ARIH2 ARK2C ARL14EP ARL17A ARL2BP ARL4C ARL6IP4 ARL6IP6 ARMCX6 ARRDC1 ARRDC2 ARSB ART1 ART3 ASB1 ASB18 ASF1A ASIP ATF3 ATF4 ATF7 ATG12 ATG4B ATIC ATM ATP13A1 ATP13A2 ATP5IF1 ATP5ME ATP5MF-PTCD1 ATP5MJ ATP5PO ATP6V0B ATP6V1F ATP6V1H ATPAF1 ATXN10 AURKAIP1 AVEN AVPI1 AZGP1 B3GALNT1 B3GALNT2 B4GALNT2 B4GALT7 B9D1 BABAM1 BABAM2 BACH2 BAG1 BAHCC1 BANF2 BBC3 BBX BCKDHB BCL2 BCL2L12 BCL2L13 BEX4 BEX5 BHLHE40 BICD1 BIN1 BLMH BOLA2-SMG1P6 BORCS7 BPIFB6 BRD7 BRPF1 BTAF1 BTC BTN3A2 BUD23 C10orf143 C11orf24 C11orf68 C11orf86 C12orf57 C12orf75 C15orf61 C17orf107 C17orf67 C17orf75 C1QBP C1orf21 C1orf35 C1orf50 C1orf87 C22orf23 C2orf92 C3orf38 C5orf24 CA11 CA2 CACFD1 CACNA1S CACNB3 CACNG7 CAD CADM3 CADPS CAMK2D CAMK2N1 CAPN14 CAPN3 CAPS CARD10 CARD11 CARD9 CARMIL1 CARS2 CASP7 CASZ1 CAT CATSPER1 CBLN3 CBR3 CCDC107 CCDC120 CCDC159 CCDC167 CCDC180 CCDC190 CCDC191 CCDC22 CCDC71 CCDC82 CCDC83 CCDC88C CCDC91 CCL3 CCL4 CCL4L1 CCL4L2 CCL5 CCNB1IP1 CCNL2 CCPG1 CCR4 CCR7 CCSER2 CCT8 CD151 CD160 CD1C CD207 CD247 CD28 CD37 CD3D CD44 CD52 CD6 CD69 CD8B CDAN1 CDC37 CDC37L1 CDC42BPG CDH1 CDH16 CDIN1 CDK10 CDK12 CDK16 CDK18 CDK20 CDK4 CDKN1C CDR2 CEBPZOS CELF4 CENATAC CENPL CENPV CEP68 CEP78 CERS5 CES1 CFAP141 CFAP157 CFAP298 CFAP44 CFD CFH CGGBP1 CHADL CHAF1B CHCHD10 CHCHD2 CHCHD3 CHD6 CHKB CHN1 CHRNA4 CHST12 CHTF18 CIAO2B CIB2 CIDEC CISD3 CLCC1 CLDN12 CLDN15 CLEC2B CLNS1A CLPB CMA1 CMC4 CMPK1 CMSS1 CNFN CNGA1 CNNM3 CNOT12 CNOT6 CNPY4 CNTN3 COG1 COL14A1 COL24A1 COL3A1 COL6A2 COLQ COMP COPS3 COPZ2 CORO7-PAM16 COX14 COX16 COX18 COX6B2 COX7A2L COX7C COX8A COXFA4 CPA3 CPA4 CPLX4 CPZ CREBL2 CRTC1 CRY1 CS CSH1 CSKMT CSNK2B CSRP2 CST1 CST3 CTC1 CTDSP1 CTSF CTSG CTSK CTSW CTSZ CTTNBP2 CUZD1 CXCR3 CXCR4 CXCR5 CYB561 CYB561A3 CYC1 CYCS CYLC1 CYLD CYP1A1 CYP2J2 CYP2S1 CYP4F22 CYRIA DAP3 DAZAP1 DCAF1 DCAF5 DCBLD1 DCDC1 DCHS1 DCP1A DCST2 DCTN3 DCTN6 DCUN1D4 DDB2 DDX11 DDX18 DDX47 DDX50 DDX51 DDX54 DDX56 DEAF1 DEDD2 DEFB118 DENND11 DENND6B DFFB DGCR6L DHRS3 DHX15 DHX38 DISC1 DKC1 DLGAP3 DLX1 DMAC1 DMAP1 DNAAF8 DNAH17 DNAH9 DNAJC11 DNAJC15 DNLZ DNM1 DNMT1 DNPEP DNPH1 DNTTIP2 DOC2A DOK2 DOP1A DPEP2NB DPEP3 DPH2 DPP4 DPP6 DPYSL3 DR1 DRC1 DRG1 DSTYK DUS1L DUS3L DUSP9 DYNLL2 E2F6 EARS2 EBNA1BP2 ECHDC2 ECI1 ECM2 ECSIT EDAR EDF1 EDNRA EEF2 EFEMP1 EGFL7 EGFL8 EGLN2 EID1 EIF2A EIF2D EIF2S1 EIF3C EIF3G EIF4B EIF4G1 EIF4G2 EIF5AL1 EIPR1 ELOA2 ELOF1 ELOVL1 ELOVL7 EMC7 EMC9 EMD EME1 EML5 ENKD1 ENOSF1 ENTREP2 EOGT EPB41L5 EPHA5 EPHB6 EPM2A EPN2 ERAL1 ERGIC3 ERMARD ERVMER34-1 ETS1 EVA1C EVI5L EVL EXOC3 EXOC3L2 EXOC5 EXOSC2 EXOSC9 FAAH2 FAAP100 FABP3 FAIM2 FAM153A FAM162A FAM167B FAM170A FAM241B FAM24B FAM50A FBRSL1 FBXL13 FBXL19 FBXL6 FCMR FCRL6 FECH FEZ1 FEZF1 FGD1 FGD2 FGF4 FGF9 FGFBP2 FGGY FHIT FHOD1 FIRRM FMO3 FNBP1 FNBP4 FNTA FOLR2 FOLR3 FOXK1 FPGS FRMPD4 FSCN2 FST FTCDNL1 FUNDC1 FUOM FUT1 FUT9 FXR2 FXYD2 FXYD4 FYB1 FYRD1 FZR1 G6PC3 GABARAPL1 GADD45GIP1 GAL GALM GALNT12 GALNT9 GATA2 GATA3 GATAD1 GATM GCA GCH1 GCN1 GCNT1 GCNT3 GCNT4 GCOM1 GDAP1 GDF11 GDPD5 GFM1 GFM2 GIMAP2 GIMAP5 GIMAP7 GIPC1 GJA9 GJB4 GJD2 GKN1 GLMP GLRX2 GLTP GLUD1 GMFB GMPPB GNLY GNPTAB GNRH1 GNRH2 GOLGA7B GOLGA8B GON4L GOT2 GP1BA GP9 GPAA1 GPC1 GPNMB GPR150 GPR153 GPR174 GPR183 GPR78 GPRIN1 GPX6 GPX7 GRAP GRHPR GRID1 GRIN1 GRM4 GSC GSK3B GSTA4 GSTO1 GSTP1 GTF2E2 GTF3A GTF3C4 GTF3C5 GTPBP6 GUCA2B GUK1 GYPA GYPB GYPC GZMA GZMH GZMK H2AC1 HACL2 HAGHL HARS1 HAS1 HAVCR2 HBA2 HBB HBD HBG2 HCRT HDAC3 HDAC7 HDDC2 HDGF HDGFL3 HDHD3 HDHD5 HEATR9 HEBP1 HECTD3 HEG1 HEMK2 HERC1 HERPUD1 HEXB HEYL HGH1 HHEX HHLA2 HINT1 HINT2 HIP1R HLA-DMA HLA-DMB HLA-DOA HLA-DPA1 HLA-DPB1 HLA-DQA2 HLA-DQB1 HLA-DQB2 HLA-DRA HLA-DRB1 HMGB3 HMGB4 HMGN2 HMGN3 HMOX2 HNRNPA1 HNRNPUL2 HOATZ HOPX HOXC8 HSCB HSD11B1L HSD17B10 HSD17B7 HSD17B8 HSF2 HSF4 HSF5 HSP90AA1 HSPA9 HSPBAP1 HSPE1 HUS1 HUS1B IAH1 ICAM2 ICMT ICOS IDH2 IDH3B IDI1 IDUA IFI27L2 IFNG IFNGR2 IFRD2 IFT122 IFT20 IGFBP7 IGSF10 IGSF22 IGSF3 IKBKE IL15 IL15RA IL16 IL17RB IL19 IL1B IL23A IL24 ILF3 IMMP2L IMMT ING5 INPP4A INS-IGF2 INSIG1 INSYN2B INTS10 INTS11 INTS15 INTS2 INTS6L IPO9 IRF8 ISCU ITFG2 ITGB5 ITGB8 ITK ITM2A IVD IYD IZUMO4 JAGN1 JCAD JMJD7-PLA2G4B JMJD8 JMY KAT14 KCNK16 KCNK17 KCNMB4 KCNS3 KCP KDM5C KHDRBS1 KHK KIAA1191 KIF17 KIF2A KIF5C KIR3DL1 KIR3DL2 KIRREL3 KLF6 KLF8 KLHDC1 KLHDC4 KLK11 KLK14 KLK4 KLRB1 KLRC1 KLRC3 KLRF1 KNG1 KPNA3 KRI1 KRT13 KRT3 KRT6A KRT6C KRT72 KRT73 KRT81 KRTAP5-7 KYAT3 LAG3 LAIR1 LAIR2 LAMA1 LAP3 LAS1L LAT LAX1 LBHD1 LCE1A LCE3E LCN15 LCN6 LDLR LDLRAD4 LDOC1 LENG9 LEO1 LEPROTL1 LGALS2 LGALS3 LHCGR LIG1 LILRB1 LILRB4 LIN7B LINC02210-CRHR1 LIPT1 LLGL1 LMBRD1 LMF2 LMNA LNX1 LPAR1 LPAR6 LPCAT3 LPXN LRATD2 LRG1 LRIG1 LRRC14 LRRC28 LRRC45 LRRC49 LRRC61 LRRC74A LRTM2 LRTOMT LSG1 LSM14A LSM7 LTB LTV1 LY6G6F LYNX1 LYZ LZTS1 MAD2L1BP MAGEA10 MAGEB6 MAGEC2 MAGEE1 MAGIX MAGT1 MAL MAN2C1 MANF MAP1LC3B MAP2K3 MAP3K11 MAP3K4 MAP3K7 MAPK15 MAPK7 MARK2 MAVS MB MBD2 MBTPS1 MCC MCM6 MCM8 MCRIP2 MCUB MED14 MED19 MED25 MED8 MED9 MEF2B MESD METTL16 METTL17 METTL26 MFHAS1 MFNG MFSD12 MFSD2A MGMT MICALL1 MIDN MIEF1 MILR1 MIOS MIP MIPEP MIS18A MLC1 MLLT10 MLST8 MN1 MOCOS MOCS1 MORN2 MOS MOV10L1 MPIG6B MRAS MRFAP1 MRGPRD MRI1 MROH1 MROH8 MRPL11 MRPL13 MRPL21 MRPL23 MRPL34 MRPL39 MRPL41 MRPL53 MRPL54 MRPL55 MRPS15 MRPS28 MRPS34 MRPS35 MRPS6 MRTFA MRTO4 MSH5 MSI2 MSL1 MSTO1 MT-ND3 MT-ND4 MT2A MTCH1 MTERF4 MTFR1L MTHFR MTMR2 MTNAP1 MTREX MVD MXRA8 MYBL1 MYD88 MYDGF MYL5 MYO1G MYO9A MYOZ2 MYZAP MZT2A N4BP2L1 NAA11 NAA80 NAAA NAALADL2 NANOS1 NAP1L2 NAP1L4 NAPSA NARS1 NBAS NBPF12 NBPF3 NCAPH2 NCBP2 NCK1 NCR1 NCR3 NDNF NDRG1 NDUFA10 NDUFA11 NDUFA3 NDUFA7 NDUFAB1 NDUFAF2 NDUFAF8 NDUFB10 NDUFB11 NDUFB5 NDUFB7 NDUFB9 NDUFS3 NDUFS4 NDUFS5 NDUFS8 NDUFV1 NECAB3 NEDD8-MDP1 NELFCD NELL2 NEMP2 NENF NEURL1B NEURL2 NEUROG2 NFASC NFATC2 NFE2L3 NFIA NFKBIB NHLH2 NHLRC2 NHP2 NHSL2 NIBAN3 NICOL1 NIFK NIPSNAP3B NKAP NKG7 NKPD1 NMB NME1-NME2 NME3 NME4 NMRAL1 NMT1 NOAZFP NOG NOMO1 NOP2 NOP56 NOP58 NPAS3 NPBWR1 NPDC1 NPEPL1 NPIPB11 NPIPB13 NPIPB2 NPIPB3 NPLOC4 NPNT NPRL3 NR1D1 NR1D2 NR1H2 NR2C1 NR2C2AP NR4A3 NR5A1 NRG1 NRL NRN1L NSMCE3 NSMCE4A NT5C NTMT1 NTSR1 NUCKS1 NUDT8 NUDT9 NUMB NUP133 NUP160 NUP188 NUP62 OBP2A OCEL1 ODF2 OR10H4 OR2T10 OR3A2 OR4S2 OR51E2 OR51T1 OR52B2 OR52B6 OR56A1 OR5B3 OSBPL7 OST4 OTUB1 OTUD4 OVCA2 OXNAD1 P4HTM PA2G4 PABPC4 PABPC5 PACS2 PACSIN1 PADI3 PAFAH1B1 PALD1 PAPSS2 PAQR7 PARD3 PARD6G PARK7 PARP8 PBDC1 PBX2 PBX3 PBX4 PC PCBD1 PCCA PCDHA1 PCDHA5 PCDHGB5 PCDHGB6 PCGF2 PCIF1 PCK2 PCNX3 PCSK2 PCYOX1 PCYT2 PDCD11 PDE4A PDE4DIP PDE9A PDGFRB PDGFRL PDLIM7 PDXK PDYN PEA15 PEG3 PEX39 PFDN2 PGAP3 PGLS PGRMC1 PHF21B PHF5A PHF7 PHPT1 PHYH PIGC PIGN PIK3IP1 PIK3R1 PILRB PIN1 PITHD1 PITPNC1 PITRM1 PIWIL1 PKD1 PKN3 PLA2G2F PLA2G7 PLAAT4 PLCB1 PLCD1 PLCG1 PLEC PLEKHA1 PLEKHA2 PLEKHA7 PLEKHF1 PLEKHG6 PLIN2 PLK3 PLXNB1 PNISR PNO1 PODXL POLM POLR1A POLR1D POLR1F POLR2C POLR2M POLR3C POMGNT1 POP5 POPDC2 POU2F2 PPA1 PPBP PPDPF PPIB PPIE PPM1J PPP1CA PPP1R16B PPP1R8 PPP1R9B PPP2R2B PPP3CC PPT2 PQBP1 PRAMEF13 PRELID2 PRELID3B PRELP PREP PRF1 PRKACB PRKAR2A PRKCH PRKCZ PRKRIP1 PRKX PRLR PRMT1 PRODH PRODH2 PROM2 PRORP PRP4K PRPF31 PRR16 PRSS35 PRTN3 PRXL2C PSAP PSMA7 PSMB1 PSMB7 PSMC2 PSMD1 PSME4 PSTPIP1 PTCD2 PTCHD1 PTCRA PTER PTGDS PTGER4 PTGES3L-AARSD1 PTGR3 PTMA PTPMT1 PTPN13 PTPRA PTPRE PTPRS PTX4 PVALB PXDNL PYCARD PYCR2 PYHIN1 QTRT1 R3HCC1 RAB25 RAB3GAP1 RAB43 RAB4A RABGAP1L RABL2B RAC1 RAD17 RAD23A RAD23B RAD54L RADX RALGPS1 RAMP1 RANBP2 RAP1GDS1 RARRES2 RASA4 RASAL3 RASGRP1 RASGRP4 RASSF5 RASSF7 RBM38 RBM4B RBMX RBP4 RBPMS2 RBX1 RC3H2 RCC1 RCHY1 RECK RECQL5 REEP6 RELA RETREG1 REV1 RFXANK RGCC RGMB RGS10 RGS12 RGS5 RHOA RHOH RHOQ RHOU RHPN1 RIC8A RINT1 RLIG1 RMND5B RNASE1 RNASE8 RNF125 RNF138 RNF144A RNF157 RNF175 RNF180 RNF26 RNF4 RNF5 RNF6 RNF8 ROR2 RORA RPA1 RPAP1 RPL10A RPL13 RPL13A RPL18A RPL19 RPL22 RPL26 RPL28 RPL35 RPL35A RPL4 RPL41 RPL5 RPL7A RPN2 RPS10-NUDT3 RPS11 RPS16 RPS17 RPS18 RPS2 RPS20 RPS21 RPS23 RPS27 RPS29 RPS3 RPS4X RPSA RPUSD2 RPUSD3 RRN3 RRP36 RRP9 RSL1D1 RSL24D1 RTCB RTL8A RUNX3 RUVBL1 RWDD1 RWDD4 RXFP1 RXRG S100B S1PR1 S1PR2 SAE1 SALL2 SAMD10 SAMD14 SAMD3 SAP25 SAP30L SARS1 SARS2 SAT2 SBDS SBF1 SBK1 SCAF1 SCAI SCARA3 SCGB3A1 SCGB3A2 SCNM1 SCNN1D SCO1 SCRN3 SCT SCTR SDAD1 SDHA SDR39U1 SEBOX SEC14L3 SEH1L SELENOH SELENON SEMA3F SEPTIN1 SEPTIN8 SERF2 SERPINA3 SERPINB11 SERPINB6 SERTM2 SETD1A SETD3 SF1 SF3B3 SFI1 SFPQ SFTPD SFXN1 SFXN3 SFXN5 SGCZ SGTA SH2D1A SH2D2A SH2D4A SH3GL2 SHC1 SHISAL2A SHOX SIK1 SIK3 SIN3B SIPA1L1 SIRPG SKAP1 SKAP2 SKOR1 SLAMF7 SLC12A8 SLC13A1 SLC13A5 SLC16A11 SLC18A1 SLC18B1 SLC19A1 SLC20A1 SLC25A1 SLC25A22 SLC25A35 SLC25A38 SLC25A5 SLC25A51 SLC27A2 SLC2A7 SLC30A10 SLC35A5 SLC35D4 SLC38A2 SLC39A4 SLC41A3 SLC46A2 SLC4A4 SLC4A5 SLC4A9 SLC5A6 SLC66A3 SLC6A13 SLC7A2 SLC7A3 SLC7A9 SLC9A5 SLC9A7 SLC9C1 SLC9C2 SLCO2A1 SLFNL1 SLITRK6 SLURP1 SLURP2 SLX9 SMARCA4 SMDT1 SMIM11 SMIM26 SMPD1 SMPD3 SMR3B SMYD2 SNAI1 SNCA SNORC SNRNP200 SNRNP70 SNRPA1 SNRPB SNRPB2 SNRPD1 SNRPD2 SNRPD3 SNRPE SNRPN SNURF SNW1 SNX5 SNX9 SOD1 SPARCL1 SPATA13 SPATA3 SPATA46 SPATC1L SPDYE4 SPHK1 SPIN3 SPINDOC SPIRE2 SPMIP7 SPN SPNS1 SPOCK2 SPPL2C SPR SPRR1B SPTLC3 SPTSSB SRD5A3 SRP14 SRPX SRRM2 SRSF10 SRSF11 SSNA1 SSRP1 ST3GAL1 STARD7 STK26 STPG4 SUGP2 SULF2 SULT4A1 SUPT7L SURF2 SUSD1 SUSD2 SUSD3 SVBP SWI5 SYNJ2BP SYNRG TAB1 TAC4 TACR1 TADA1 TADA2A TAP2 TARBP1 TARBP2 TAS1R1 TBC1D10C TBC1D30 TBC1D8 TBC1D9 TBC1D9B TBX2 TBX21 TCAF1 TCAF2 TCAIM TCEA3 TCEAL7 TCEAL8 TCF25 TCIRG1 TCP11 TCTN1 TDP2 TECPR1 TENM2 TENT4B TENT5B TERF2IP TESC TEX10 TEX11 TFAP4 TFDP2 TFE3 TGFBRAP1 TGM1 TGS1 THAP3 THBS4 THOC1 THOC7 THYN1 TIMCC TIMM13 TIMM23B TIMM9 TIMP1 TIPARP TIRAP TJP1 TKFC TKTL1 TLR9 TM4SF19 TMCC2 TMED3 TMED4 TMEM100 TMEM101 TMEM106B TMEM126A TMEM134 TMEM141 TMEM156 TMEM191B TMEM191C TMEM198 TMEM203 TMEM210 TMEM225B TMEM229B TMEM234 TMEM237 TMEM248 TMEM254 TMEM263 TMEM41A TMEM50A TMEM74B TMEM88 TMEM89 TMEM8B TMEM95 TMEM9B TMPO TMPRSS6 TMSB15B TMTC4 TNFAIP1 TNFRSF13C TNFRSF8 TNFSF12 TNFSF13 TNFSF9 TNKS2 TNPO1 TOR1AIP1 TOX2 TPM1 TRABD2A TRAP1 TRAPPC12 TRAPPC2L TRIAP1 TRIM17 TRIM3 TRIM37 TRIM46 TRIM47 TRIM55 TRIO TRIOBP TRIQK TRMT2A TRPC7 TRPM2 TRPT1 TSEN54 TSHZ2 TSPAN11 TSPAN3 TSPAN4 TSPOAP1 TSR3 TSSK4 TSTD1 TTC39C TTC9B TTLL10 TTLL3 TTYH1 TUBA3C TUBB TUBB1 TUBB2A TUBGCP2 TUG1 TULP3 TUT1 TVP23B TWF2 TWIST2 TXN2 TXNDC2 TYSND1 TYW1B UBA7 UBASH3A UBE2L3 UBE2Q1 UBE2V1 UBE3A UBL4B UBR7 UBXN1 UBXN7 UCK1 UCP2 UFC1 UHRF1 ULBP1 ULBP2 UPF3A UPK3A UQCC5 UQCRC2 UQCRQ UROS USH1C USP39 USP47 USP53 UTP23 UTS2B UTS2R VAC14 VAMP8 VAV3 VAX2 VEGFB VMA22 VNN2 VOPP1 VPS33B VPS51 VTI1A WASHC5 WDPCP WDR19 WDR27 WDR33 WDR4 WDR5 WDR83OS WNT1 WNT10B WNT7A XKR7 XPOT YAE1 YARS2 YBX1 YJU2 YOD1 YTHDC2 YTHDF2 YY1 ZAP70 ZBTB17 ZBTB22 ZBTB24 ZBTB32 ZBTB7A ZC3H12D ZC3H14 ZCCHC13 ZCCHC18 ZCRB1 ZDHHC13 ZDHHC14 ZDHHC18 ZDHHC23 ZDHHC4 ZDHHC8 ZFYVE28 ZFYVE9 ZHX1-C8orf76 ZIK1 ZMYM5 ZNF134 ZNF14 ZNF142 ZNF154 ZNF215 ZNF256 ZNF273 ZNF276 ZNF331 ZNF341 ZNF383 ZNF385B ZNF410 ZNF418 ZNF428 ZNF436 ZNF48 ZNF484 ZNF511 ZNF511-PRAP1 ZNF529 ZNF534 ZNF546 ZNF551 ZNF568 ZNF581 ZNF622 ZNF627 ZNF644 ZNF721 ZNF774 ZNF783 ZNF787 ZNF81 ZNF853 ZNRF1 ZSCAN26 ZSCAN30 ZWILCH

Column: mmc2.xlsx-Sheet1-com_log-2
Caption: Supplementary Table 1. Gene symbols
Genes (626): ABCG2 ABHD14A ABHD14B ABI3 ACOD1 ADA ADAT1 ADGRA1 ADGRF1 ADIPOR2 ADORA3 AGPAT3 AIFM3 AKAP3 AKAP7 AKIRIN1 AKR7L ALDH2 ALYREF ANAPC11 ANKMY1 ANKRD39 ANKRD46 ANKS3 AP2M1 APBA2 APEX2 APLF AQR ARAF ARF5 ARHGAP26 ARHGEF9 ARIH2 ARMCX6 ARRDC1 ARRDC2 ASB18 ATF3 ATF4 ATG12 ATG4B ATIC ATP13A2 ATP5IF1 ATP5MF-PTCD1 ATP5PO ATP6V0B ATP6V1F ATP6V1H B3GALNT1 B4GALNT2 BABAM1 BACH2 BAG1 BCL2L12 BCL2L13 BHLHE40 BOLA2-SMG1P6 BRPF1 BTAF1 BTC C10orf143 C12orf57 C15orf61 C17orf67 C1orf21 C1orf35 C1orf50 C22orf23 C2orf92 C5orf24 CA11 CACFD1 CACNA1S CAD CAPN3 CARD10 CARD9 CARMIL1 CAT CATSPER1 CCDC180 CCDC191 CCDC71 CCDC88C CCL3 CCL4 CCL4L1 CCL4L2 CCNL2 CCT8 CD1C CD247 CD37 CD3D CD44 CDAN1 CDK10 CDKN1C CDR2 CEBPZOS CENATAC CEP68 CERS5 CFD CHAF1B CHD6 CIAO2B CNNM3 COL14A1 COPS3 CORO7-PAM16 COX14 COX18 COX8A CPA3 CPA4 CPLX4 CRY1 CS CSNK2B CST3 CTC1 CTSK CTSW CTSZ CUZD1 CXCR4 CYB561A3 CYP2J2 CYRIA DCAF1 DCP1A DCST2 DCTN3 DDX47 DDX54 DEFB118 DENND6B DFFB DGCR6L DLX1 DMAP1 DNAH9 DNM1 DNPEP DOP1A DPP4 DSTYK DUS1L DUS3L DUSP9 E2F6 EBNA1BP2 EDF1 EDNRA EEF2 EGFL8 EIF2A EIF2D EIF2S1 EIF4B ELOA2 ELOF1 ELOVL1 ELOVL7 EMC7 EMD ENOSF1 ENTREP2 EPB41L5 EPHB6 EPM2A EPN2 ERAL1 ETS1 EVL EXOC3 EXOSC2 FABP3 FAM24B FAM50A FBXL6 FECH FGD2 FGFBP2 FGGY FHOD1 FNBP1 FNBP4 FOLR3 FST FUT9 FXR2 FYRD1 GADD45GIP1 GALNT12 GATAD1 GCN1 GCNT3 GFM1 GFM2 GKN1 GLUD1 GNLY GNRH1 GNRH2 GOLGA8B GOT2 GPAA1 GPR78 GRID1 GSK3B GTF3C4 GTPBP6 GUCA2B GUK1 GYPA GZMH GZMK HAGHL HBB HBD HBG2 HDGF HDHD3 HEBP1 HECTD3 HEG1 HERC1 HERPUD1 HLA-DMA HLA-DMB HLA-DOA HLA-DPA1 HLA-DPB1 HLA-DRA HMGB3 HNRNPA1 HNRNPUL2 HSF2 HSF4 HSPA9 HSPBAP1 IAH1 IDH3B IDI1 IDUA IFNG IFT20 IGFBP7 IGSF10 IGSF3 IL16 IL1B IL23A ILF3 IMMP2L IMMT INSIG1 INTS15 INTS2 IPO9 ISCU ITGB5 ITK IZUMO4 JMJD7-PLA2G4B JMJD8 JMY KHDRBS1 KLF6 KLF8 KLK11 KNG1 KRT73 KYAT3 LAIR2 LAMA1 LAS1L LCE1A LCN15 LCN6 LENG9 LEPROTL1 LGALS2 LGALS3 LIN7B LMF2 LNX1 LPAR1 LPXN LRRC61 LTB LY6G6F LYZ MAGEA10 MAGEC2 MAGEE1 MAGT1 MAL MAN2C1 MANF MAP2K3 MAP3K7 MARK2 MAVS MB MBTPS1 MCRIP2 MCUB MED14 MED8 MEF2B METTL17 MFHAS1 MFSD2A MGMT MICALL1 MIDN MLST8 MOV10L1 MRFAP1 MROH1 MRPL13 MRPL21 MRPL23 MRPL41 MRPL55 MRPS15 MRPS34 MRTFA MSH5 MT-ND3 MT-ND4 MTHFR MVD MYL5 MYO1G MYOZ2 MZT2A N4BP2L1 NAA80 NAAA NAP1L4 NBAS NBPF12 NCAPH2 NDUFA7 NDUFB11 NDUFB7 NDUFB9 NDUFS5 NDUFV1 NEDD8-MDP1 NELL2 NEURL1B NFKBIB NHLRC2 NHSL2 NICOL1 NKAP NKG7 NME3 NMRAL1 NPBWR1 NPEPL1 NPIPB11 NPIPB13 NPIPB2 NPLOC4 NR1D1 NR1H2 NR2C1 NR5A1 NRG1 NUDT8 NUP62 OR4S2 OR52B2 OR56A1 OSBPL7 OTUB1 OVCA2 P4HTM PABPC4 PABPC5 PAFAH1B1 PAPSS2 PAQR7 PARD6G PARP8 PBX2 PBX3 PCCA PCK2 PCNX3 PDE4DIP PFDN2 PGAP3 PGLS PGRMC1 PHF21B PHF5A PHF7 PILRB PIN1 PLCB1 PLEKHA2 PLIN2 PLK3 PNISR POLR1F POLR2C POPDC2 PPIB PPM1J PPP1CA PPP1R16B PRKRIP1 PRMT1 PRORP PRPF31 PSME4 PSTPIP1 PTGDS PTGER4 PTPMT1 PTPRA PVALB PYCARD R3HCC1 RAB3GAP1 RAB4A RAC1 RADX RAMP1 RASAL3 RBM4B RBP4 RC3H2 RELA RGCC RGMB RGS10 RHOQ RHPN1 RINT1 RNASE1 RNF138 RNF26 ROR2 RORA RPAP1 RPL10A RPL13 RPL13A RPL18A RPL19 RPL35 RPL35A RPL41 RPL7A RPS16 RPS17 RPS18 RPS2 RPS23 RPS3 RPSA RRP36 RSL1D1 RTL8A RWDD1 RXRG S100B SAMD3 SAP25 SAP30L SAT2 SBDS SCAI SCGB3A1 SCNM1 SCNN1D SCRN3 SCT SDAD1 SDHA SDR39U1 SEC14L3 SERF2 SERPINB6 SF1 SFI1 SGTA SH2D1A SH2D2A SH2D4A SH3GL2 SKAP1 SLC12A8 SLC18B1 SLC20A1 SLC25A1 SLC25A38 SLC2A7 SLC35A5 SLC38A2 SLC41A3 SLC4A4 SLC4A5 SLC7A2 SLC9A5 SLX9 SMDT1 SMIM26 SMPD1 SMPD3 SMYD2 SNAI1 SNCA SNRNP200 SNRPB SNW1 SPATA46 SPOCK2 SPPL2C SPTLC3 SRD5A3 SRP14 SSNA1 SULF2 SUPT7L SUSD1 SUSD3 SVBP SYNRG TAB1 TAP2 TBC1D10C TBC1D8 TCF25 TCIRG1 TDP2 TENT4B TENT5B TERF2IP TESC TEX10 TGS1 THAP3 TIMP1 TIRAP TKFC TKTL1 TM4SF19 TMCC2 TMED4 TMEM106B TMEM191B TMEM191C TMEM248 TMEM50A TMEM74B TMEM8B TNFAIP1 TNFSF9 TNKS2 TOX2 TRABD2A TRIM3 TRIM37 TRIM47 TRIM55 TRIO TSEN54 TSTD1 TTLL10 TTLL3 TUBA3C TUG1 TWF2 TXN2 TYSND1 TYW1B UBR7 UBXN7 UCK1 ULBP2 UPF3A VOPP1 VPS51 VTI1A WDPCP WDR19 WDR83OS YTHDF2 YY1 ZAP70 ZBTB17 ZBTB22 ZBTB7A ZCCHC18 ZDHHC4 ZDHHC8 ZFYVE28 ZNF134 ZNF154 ZNF215 ZNF256 ZNF341 ZNF385B ZNF410 ZNF428 ZNF436 ZNF48 ZNF511-PRAP1 ZNF551 ZNF627 ZNF783 ZNF787 ZNF81 ZNRF1 ZWILCH

Column: mmc2.xlsx-Sheet1-mild_log2
Caption: Supplementary Table 1. Gene symbols
Genes (668): AADAT ABCB7 ACBD4 ACD ACKR2 ACP1 ACSBG1 ACSS2 ACTB ACTC1 ACTG2 ADAMTS16 ADAMTS6 ADRA1D AIF1L ALDH18A1 ALDOA AMELY AMPH AMZ1 ANGPTL2 ANKRD22 ANKRD30BL ANKRD40CL ANKRD54 ANKRD60 APELA APOBEC3B APOOL AQP1 ARHGAP29 ARHGEF1 ARMC7 ASS1 ATG5 ATOH7 ATP5F1C ATP8A1 ATRIP B4GALT3 BAG1 BARD1 BCLAF1 BEAN1 BRIP1 C17orf58 C19orf85 C1QTNF3 C1QTNF6 C1QTNF9 C20orf203 C3orf80 CA10 CA12 CACNA1H CACNG5 CADM1 CADPS2 CALCA CAPS2 CARD6 CASP4 CAST CAV2 CBLIF CCDC106 CCDC148 CCDC9B CCL22 CCL8 CCNB1 CCNB3 CCR8 CCT5 CCT7 CD1A CD300C CD300LG CD36 CDC25A CDC42EP4 CDK5RAP1 CDKN2B CELF6 CELSR2 CENPU CHRDL1 CHST1 CIART CIMIP6 CLDN15 CLDN19 CLDN4 CLEC1A CLRN1 CMTM7 CMTR1 CNNM2 COA4 COA7 COG8 COL4A5 COL4A6 COMMD3 COQ9 COX4I1 COXFA4L2 CPE CPZ CRAT CRB3 CRLS1 CRYGA CSMD1 CSNK1D CSPG5 CTDP1 CTNNBIP1 CXCL10 CXCL14 CXCL6 CXCR1 CYBB CYP11B1 CYP2W1 DAOA DDAH2 DDR2 DDX60 DEFB1 DEFB119 DEFB124 DEFB132 DGAT1 DHX32 DIAPH3 DIP2A DLGAP5 DLL3 DMAP1 DNAJC17 DNAJC21 DNAJC5B DOCK3 DRAM2 DRGX DSE DUSP14 DUSP18 DVL3 DYNC1LI2 DYSF EAF2 EFNB1 EIF2AK2 EIF4EBP2 ELANE ELK1 ELOVL3 EMC6 ENPP5 ENPP7 EOLA2 EPHB4 EPN1 EPSTI1 ERC2 ERCC4 ETV3L EXO5 EYS F10 FAM120AOS FAM177B FARSA FBXL15 FBXO11 FCER2 FCGR1A FCGR3B FCGRT FGF1 FHL3 FNDC5 FOXE1 FSCN3 FXYD6 GABRA3 GABRB2 GADD45G GALNT18 GAP43 GBGT1 GBX2 GCSAML GFI1B GGT6 GJB1 GJD3 GLUD1 GMEB2 GNAS GNG4 GNGT2 GOLGA8N GOLPH3 GPBAR1 GPR15LG GPR162 GPRASP3 GPRIN2 GPS1 GREP1 GRID1 GRIK3 GSDMA GSDME GUF1 H1-4 H2AC11 H2AX H4C1 H4C2 H4C6 H4C8 HAPLN2 HBEGF HDAC4 HDGFL1 HELB HELZ2 HES5 HESX1 HEXA HIBCH HJURP HLA-DRB5 HNRNPU HPCAL1 HSPA12B HTR7 HTRA2 HYAL2 ID4 IFI44 IFI44L IFI6 IFIH1 IFIT1 IFNA6 IFT38 IFT43 IFT52 IGBP1 IGF1 IKZF3 IL13 IL1R2 ILDR1 INF2 INHBE INO80D INS-IGF2 INSL4 IQCE IQGAP3 IRF2BP1 IRS2 ISG15 IVNS1ABP JADE1 KASH5 KATNB1 KBTBD4 KCNH4 KCNJ10 KCNJ11 KCNJ8 KCNN2 KIAA0586 KIAA1549L KIAA2013 KIF18B KIF27 KIF2B KIF4B KIR2DL1 KLC2 KLHL2 KLHL6 KLHL7 KLK2 KLK8 KMT5B KPNA2 KRABD2 KRT38 KRT6B KRTAP10-10 KRTAP10-12 KRTAP10-2 KRTAP10-5 KRTAP29-1 KRTAP4-12 KRTAP4-5 KRTAP5-10 KRTAP5-11 KRTAP5-4 KRTAP5-5 KRTAP9-7 KYAT1 LARP1B LCMT1 LCMT2 LCN9 LELP1 LGALS9 LIMS2 LIPA LIPI LKAAEAR1 LMAN2 LMF1 LMTK2 LOC102723451 LONRF1 LOX LRFN4 LRIG3 LTA4H LTAP1 MACROH2A1 MAJIN MAPKAPK3 MAPRE2 MARCKSL1 MATCAP1 MEIG1 METTL16 MIF MLF1 MLST8 MMP9 MOXD1 MRPL43 MS4A4E MS4A6E MT3 MTARC1 MTFP1 MTHFD2 MTHFR MUC4 MUTYH MX2 MYC MYOD1 NAT16 NAT8 NBPF6 NCR3 NDUFA3 NDUFAB1 NEK2 NEK3 NFATC4 NFE2L2 NFILZ NGLY1 NLE1 NMUR2 NPTXR NR3C1 NRP1 NUDCD3 OAS2 OAS3 OPRK1 OR13G1 OR1M1 OR2B6 OR2M7 OR51E1 OR5H1 OR7G2 OR9K2 OTX1 P2RX1 PAFAH1B3 PAK6 PALM2AKAP2 PANK1 PAPOLB PARP14 PCARE PCDHA10 PCDHB2 PCP4 PCSK4 PDE10A PDE8B PDLIM2 PHKB PIWIL4 PLA2G2A PLA2G2D PLA2G4D PLA2G4E PLAAT2 PLCH2 PLIN4 PLK1 PLK5 PLPPR3 PLXDC1 PNLIPRP3 PNP POFUT1 POLR1G POLR2A PPP1R12A PPP1R2B PPP1R36 PPP4C PPP4R2 PPY PRDX1 PRG2 PRKRA PRLH PROKR1 PRPF40A PRR11 PRR36 PRRG4 PSKH2 PSME2 PSMF1 PTPRH PTTG1 PURG PXDN PXMP4 RAB27A RAB33A RAB5IF RAD1 RAD51C RASAL2 RAVER1 RBBP4 RBM3 RBMS2 RBPMS RD3L REG3A RFESD RFFL RGS14 RGS20 RIPPLY1 RMI1 RNASE6 RNF103 RNF135 RNF213 ROM1 RP1 RPA4 RPL10L RPL11 RPL17 RPL23 RPL3L RPUSD4 RRAD RSAD2 RSPH6A RSPO4 RTN4RL1 RXYLT1 SAMD12 SAMD9L SATB2 SAXO2 SBK2 SCARB1 SCARB2 SCARF1 SCD SCGB1D1 SCLY SDHB SEC14L2 SEC14L5 SEMA3B SEPTIN12 SEPTIN2 SEPTIN6 SERP2 SERPINB10 SET SH2D4B SHANK3 SHLD1 SIGLEC14 SIM1 SIPA1L2 SIX1 SLC14A2 SLC16A8 SLC22A5 SLC25A18 SLC25A23 SLC32A1 SLC33A1 SLC35F3 SLC37A1 SLC38A6 SLC39A8 SLC44A3 SLC4A2 SLC6A2 SLC7A7 SLCO4C1 SMIM36 SMTN SOHLH1 SOX12 SP140 SP4 SPAG17 SPATA31F3 SPATA4 SPDYA SPON2 SPRN SPRY3 SRCAP SRPX2 SRSF7 ST18 ST3GAL5 STAT2 STEAP4 STOML2 STRN4 STX19 STX1A STXBP5 SUGP2 SYNGR3 SYTL4 SZRD1 TAF11 TAGLN3 TANC2 TARS1 TAS2R41 TBC1D17 TBC1D22B TBC1D7 TBCD TCAF2 TCF12 TCN2 TEAD2 TENM3 TENT5A TET1 TEX101 TFEC THBD TIMP4 TINCR TIRAP TKTL2 TLR8 TMEM106A TMEM114 TMEM140 TMEM143 TMEM171 TMEM219 TMEM236 TMEM238L TMEM60 TMOD3 TNF TNFAIP6 TNNC2 TOMM40 TPP1 TPRX1 TRH TRIM25 TRIM5 TRIM6 TROAP TRPC3 TSLIG3A TSLIG3B TSPAN15 TSPAN7 TTLL9 TYMS TYW1 UBA52 UBE2E1 UBE2G2 UGDH UGT1A9 UMOD UQCC3 USH2A USP18 USP44 USP49 VCAN VEZF1 VOPP1 VPS41 VRK2 VSIG10L2 WDR38 WDR72 WDR75 WFDC11 WFDC2 WHR1 XAF1 XCR1 XK XKR9 XRCC4 YWHAH ZBED5 ZBTB1 ZCWPW1 ZDHHC9 ZFP37 ZFP69 ZIC4 ZNF165 ZNF17 ZNF181 ZNF251 ZNF275 ZNF277 ZNF28 ZNF292 ZNF384 ZNF462 ZNF524 ZNF540 ZNF595 ZNF618 ZNF662 ZNF671 ZNF695 ZNF7 ZNF706 ZNF710 ZNF717 ZNF728 ZNG1B ZNHIT2 ZSCAN18

Column: mmc2.xlsx-Sheet1-sev_log2
Caption: Supplementary Table 1. Gene symbols
Genes (1222): ABAT ABCA1 ABCA13 ABCB7 ABHD3 ABHD5 ACAP2 ACD ACER2 ACOX1 ACSBG1 ACSL6 ACSS2 ACTB ACTG2 ACTL6A ADAD2 ADAM29 ADAMTS16 ADAMTS6 ADGRE2 ADGRG1 ADORA2A ADRA1D AFF4 AGPAT1 AIF1L ALDH18A1 ALDH1A2 ALDH1L1 ALOX5AP ALPK3 AMELX AMELY AMPH AMZ1 ANAPC16 ANGPTL2 ANGPTL6 ANKRD13A ANKRD22 ANKRD30BL ANKRD40CL ANKRD60 ANPEP APELA APOBEC3A APOD AQP1 AQP7 AQP9 ARG1 ARHGAP17 ARHGAP42 ARHGEF1 ARHGEF40 ARL14 ARMC7 ARMH2 ASAP1 ASB11 ASPH ASPRV1 ATG5 ATOH7 ATP13A3 ATP2B2 ATP2B4 ATP6V1D ATRIP AVIL B3GNT2 B3GNT8 B3GNT9 B4GALNT3 B4GALT5 BAG1 BARD1 BAZ2B BBS10 BCL2A1 BCL2L14 BCL6 BCLAF1 BEAN1 BEST4 BHMT BIN3 BMP7 BNIP3L BNIPL BPIFA2 BRD3OS BRDT BRI3 BRIP1 BTBD19 BTBD9 BTN3A1 BTRC C17orf58 C19orf85 C1QTNF1 C1QTNF3 C2orf42 C3orf62 C5orf58 C6orf58 C8A C8orf88 C9orf72 CA12 CA4 CACNA2D4 CACNG5 CACUL1 CADPS2 CAGE1 CALCA CAMP CAMSAP2 CAMTA2 CAPN13 CAPN6 CAPS2 CARD6 CAST CAV2 CBLIF CCDC125 CCDC148 CCDC190 CCDC200 CCDC63 CCDC73 CCKAR CCKBR CCL22 CCL8 CCM2 CCNB1 CCR8 CCT3 CCT7 CD163 CD164 CD300LG CD36 CD7 CDC6 CDH22 CDK14 CDK19 CDKL5 CDKN2B CDX2 CEACAM7 CEBPE CELF3 CELF6 CELSR2 CENPU CEP170 CEP19 CEP63 CEP83 CERKL CFAP54 CFAP58 CFAP97D2 CFI CFLAR CH25H CHAC2 CHAMP1 CHAT CHD7 CHMP7 CHRNA6 CHST1 CIC CIMIP6 CIPC CIZ1 CLDN15 CLDN6 CLEC14A CLEC1A CLEC3A CLEC4E CLMP CLRN1 CLXN CMTM5 CMTR1 CNEP1R1 CNNM2 CNTN1 CNTNAP3 CNTNAP5 COA1 COA7 COL25A1 COL4A2 COL4A5 COL9A3 COMMD3 COPS2 COXFA4L2 COXFA4L3 CPE CPEB4 CPNE1 CPNE5 CPO CPOX CPZ CR1 CR1L CRAT CRB3 CREB3L2 CREB5 CRH CRISP1 CRLS1 CRYGA CSAD CSMD1 CSN2 CSNK1A1L CSPG5 CTBS CUX2 CXCL1 CXCL14 CXCL6 CXCL8 CXCR1 CXCR2 CXXC1 CYBB CYGB CYP11B1 CYP3A5 CYP4F3 CYP4V2 CYP8B1 CYSTM1 DAB2 DACH1 DAOA DAPK2 DCAF4L1 DCT DDAH2 DDX5 DEFA5 DEFB119 DEFB124 DEFB125 DENND2C DEPDC5 DFFB DGAT1 DGKK DHPS DHX32 DIAPH3 DIP2A DISP2 DLGAP2 DLL3 DLL4 DLX4 DMAP1 DMTF1 DNAJB4 DNAJC17 DNAJC5B DNAJC8 DOCK3 DOCK5 DRAM2 DRD1 DRGX DSC2 DSC3 DSE DUSP14 DUXA DVL3 DYDC2 DYNC1LI1 DYSF E2F3 EAF2 EDN1 EDN3 EDNRA EGR1 EIF4E1B EIF6 ELANE ELAVL2 ELK1 ELL ELL3 ELMO2 ELOVL3 ELP3 ELP6 EMP3 ENO3 ENPP5 ENTREP3 EOLA2 EPCAM EPN1 EPPK1 ERC2 ERCC4 ERICH2 ERICH4 ETV3L EXO5 EXOSC3 EXT1 EYA2 F10 F12 F3 FAM120AOS FAM170B FAM177B FAM184B FAM228A FAN1 FAR2 FARSA FBRS FBXL15 FBXO11 FCAR FCER2 FCGR1A FCGR3A FCGR3B FERMT1 FFAR2 FGF1 FGF13 FHOD3 FIS1 FKBP5 FLOT1 FLOT2 FLT3 FNDC5 FNIP1 FOSL1 FPR2 FPR3 FRY FRYL FSD1 FTO FXYD1 FXYD5 FXYD6 FZD10 FZD5 FZD9 FZR1 GAB1 GABRA3 GABRB2 GADD45G GALNT17 GALNT8 GALNTL6 GAP43 GARIN1A GARIN2 GAS2L2 GATAD2B GBGT1 GBX2 GCNT2 GCSAML GEN1 GFI1B GINS4 GJA1 GJB1 GJB7 GJC3 GJD3 GJE1 GK GLRA1 GLT1D1 GLUD1 GMEB2 GNAS GNG4 GNGT2 GOLGA6L7 GOLGA8N GORASP2 GPM6A GPR132 GPR15 GPR15LG GPRASP3 GPRIN2 GRAMD4 GRAPL GREP1 GRID1 GRIK3 GRM1 GRM5 GSG1L GTF2IRD1 GZF1 H1-5 H2AC18 H2AC21 H2AX H2BC21 H4C6 H4C8 HAL HAPLN2 HARBI1 HBEGF HBP1 HDAC4 HELB HELZ2 HES5 HIBCH HIPK3 HJURP HNRNPK HNRNPLL HNRNPU HOOK2 HORMAD1 HORMAD2 HOXC6 HOXD3 HRNR HSD17B13 HSD17B14 HSDL2 HTR7 HTRA2 HYAL2 HYCC2 IDH3A IDI2 IER5 IFI6 IFNA6 IFNAR1 IFNB1 IFT43 IFT52 IFT56 IGBP1 IGF1 IL13 IL1R2 IL33R IL36A ILDR1 INF2 INHBA INHBB INO80D INSL4 IPMK IQCE IQCF3 IQCH IQGAP3 IRAK3 IRF2BP1 IRGQ IRS2 ISL2 IST1 ITGA9 ITLN1 ITM2C ITPRIP IVNS1ABP IZUMO2 JADE1 JAKMIP3 JAM3 JRKL JSRP1 KATNBL1 KBTBD4 KBTBD6 KBTBD7 KCND2 KCNE2 KCNG1 KCNH4 KCNIP3 KCNJ10 KCNJ11 KCNJ15 KCNJ2 KCNJ8 KCNK5 KCNN2 KCNN3 KDM4A KDM6B KIAA0586 KIAA0825 KIAA1210 KIAA1549 KIAA1671 KIAA2012 KIAA2013 KIF18B KIF27 KIF2B KLF13 KLHL2 KLHL6 KLHL7 KLK1 KLK2 KLK6 KLK8 KMT5B KRT2 KRT20 KRT38 KRT6B KRTAP10-10 KRTAP10-2 KRTAP10-5 KRTAP19-5 KRTAP4-11 KRTAP4-12 KRTAP4-5 KRTAP5-10 KRTAP5-11 KRTAP5-5 KYAT1 LARP1 LARP1B LARP6 LASP1NB LCE5A LCMT1 LCN9 LELP1 LEUTX LGALS8 LIMK2 LIN7A LIPI LITAF LKAAEAR1 LMO2 LMO3 LMOD2 LMOD3 LMX1A LNX1 LOC102723451 LONRF1 LRFN4 LRIF1 LRP12 LRRC63 LRRC8D LTA4H LTAP1 LTF LY6G6C LYLDT1 LYST MACROD1 MACROD2 MACROH2A1 MAGED2 MAK MAML3 MANSC1 MAOA MAOB MAPK12 MARCHF11 MARCHF2 MARCKS MARCKSL1 MAST4 MATCAP1 MAU2 MBD3L1 MBD5 MBD6 MBNL1 MBOAT2 MC4R MCAM MCOLN2 MCTS1 MDM2 MED14 MED21 MED29 MEGF10 MEIG1 MEIKIN MFSD2A MFSD6L MIF MIPOL1 MKNK1 MME MMP14 MMP24OS MMP25 MMP9 MMUT MOXD1 MPDZ MPLKIP MPO MPZL1 MRAP MRPL43 MS4A12 MS4A15 MS4A4E MSRB3 MT3 MTARC1 MTFP1 MTHFR MTSS2 MTUS1 MUC4 MUTYH MX2 MYO1B MYO6 MYOD1 N4BP2L2 NABP1 NAMPT NAPEPLD NAT16 NBPF6 NBPF9 NCOA1 NCR3 NDE1 NDP NDRG1 NDUFA3 NDUFA5 NECTIN4 NEFM NEIL3 NEK2 NEK7 NEUROD1 NF1 NFE2L2 NFILZ NGF NLGN2 NOMO2 NOTCH1 NPSR1 NPTXR NRCAM NRP1 NRXN2 NSG2 NUDCD3 NUP210L ODF2L OGFOD2 OLAH OLFM4 OOSP3 OOSP4B OPN1LW OPN5 OPRM1 OR13G1 OR1K1 OR1L1 OR1M1 OR2A12 OR2J2 OR2J3 OR2V2 OR4A16 OR4D10 OR51D1 OR51E1 OR51I2 OR5H1 OR6C75 OR6T1 OR6Y1 OR7G2 ORM1 OSBPL11 OSBPL2 OSBPL8 OSM OTP OTX1 OVGP1 P2RY13 P3H3 PAAF1 PABPN1L PACSIN2 PADI4 PADI6 PAK6 PALM2AKAP2 PAPLN PAPOLB PCARE PCDH11Y PCDH19 PCDHA10 PCDHA4 PCDHB2 PCLO PCMTD1 PCSK1 PCSK4 PCYT1B PDE10A PDE11A PDE8B PDE9A PDPN PEX5L PFKFB3 PGP PGPEP1 PGPEP1L PHF23 PHOSPHO1 PIANP PIGT PIGU PIP4P2 PIWIL4 PJA2 PJVK PKD2L2 PKIG PLA1A PLA2G2D PLA2G4D PLA2G4F PLA2G6 PLAU PLCH2 PLEKHA6 PLIN5 PLK5 PLPPR3 PLXDC1 PLXNA2 PLXNC1 PNLIPRP3 PNPLA8 POFUT1 POFUT3 POGLUT3 POLH POLQ POLR1G POLR2A POMT1 POU3F4 POU5F1B PPIL6 PPP1R26 PPP1R2B PPP1R3B PPP1R3D PPP1R7 PPP2R5D PPP4C PPY PRCP PRDM1 PRDM5 PRDX1 PREB PREX1 PRG2 PRKRA PRMT8 PROCA1 PROK2 PROKR1 PRPF40B PRR11 PRR12 PRR36 PRRG4 PRRT4 PSKH2 PSMA5 PSME2 PTBP2 PTGS2 PTH2R PTPRD PTPRG PTPRJ PTPRR PXDN PXMP4 PXYLP1 PYGO1 QTGAL RAB27A RAB5IF RAB7A RABGEF1 RAD1 RAG1 RALGAPA2 RAP1A RASAL2 RASSF2 RASSF3 RAVER1 RBBP4 RBBP8NL RBKS RBM15 RBM23 RBM3 RBM5 RBMS2 REC8 REG3A RELL1 RFC5 RFFL RFX1 RGS3 RGS5 RGSL1 RHOBTB3 RIMS2 RIPPLY1 RIT2 RMI1 RNASE6 RNF103-CHMP3 RNF122 RNF135 RNF149 ROM1 RPL10A RPL10L RPL11 RPL17 RPL23 RPL3L RPUSD4 RRAD RRAGD RSAD2 RSPH6A RSPO3 RSPO4 RTL1 RTN4RL1 RTP2 RUSC1 RXYLT1 RYBP S100A13 S100A16 S100P SAMD12 SATB2 SAXO2 SBK2 SCARB1 SCARF1 SCD SCLY SDCBP SDCCAG8 SEC61A2 SELPLG SEMA3B SEMA5A SEPTIN12 SEPTIN2 SEPTIN6 SERP2 SERPINB10 SERPINB13 SESN2 SET SFRP4 SGK2 SGK3 SH2D4B SH3RF3 SHANK3 SHLD1 SHROOM2 SIGLEC14 SIGLEC5 SIK2 SIM1 SIPA1L2 SIRT4 SIX1 SKIL SLAMF8 SLC14A2 SLC16A3 SLC16A4 SLC19A2 SLC1A3 SLC22A17 SLC22A5 SLC24A5 SLC25A18 SLC25A2 SLC25A23 SLC25A26 SLC25A40 SLC26A4 SLC28A3 SLC30A1 SLC32A1 SLC33A1 SLC35F3 SLC36A1 SLC39A4 SLC39A8 SLC40A1 SLC4A2 SLC5A1 SLC5A2 SLC6A17 SLC6A2 SLC7A14 SLC7A7 SLC8A1 SLCO4C1 SLITRK5 SLPI SMARCD3 SMCO4 SMIM18 SMIM36 SMIM5 SMIM8 SND1 SNRNP35 SNX12 SOD2 SOFU1 SOHLH2 SORBS2 SOS2 SOX12 SOX17 SP140 SPACA5 SPAG17 SPAG6 SPAG8 SPATA1 SPATA17 SPATA22 SPATA4 SPDYA SPINK4 SPINK8 SPON2 SPOPL SPP1 SPRED1 SPRN SPRR2E SPRY3 SPSB2 SRPK1 SRPX2 SRSF12 SRSF7 SSH2 SSMEM1 ST18 ST20-MTHFS ST3GAL5 ST3GAL6 ST6GALNAC1 ST6GALNAC3 ST8SIA3 STARD13 STAT2 STEAP4 STIM1 STK24 STK3 STOX2 STRN4 STX1A STXBP5 SULT1B1 SURF6 SUV39H2 SVIL SYN2 SYT17 SYT5 TAB2 TACSTD2 TAFA2 TAGAP TAPBP TARS1 TAS2R41 TAS2R60 TBC1D1 TBC1D13 TBC1D17 TBC1D21 TBC1D22B TBC1D7 TBL1XR1 TCAF2 TCAP TCF12 TCF4 TCF7L2 TCHP TCN2 TEAD4 TECPR2 TEDDM1 TET2 TEX101 TEX9 THADA THBD THG1L TIGD3 TIMP3 TIMP4 TINAGL1 TINCR TJP2 TK2 TLCD4 TLE4 TLR1 TLR10 TLR2 TLR5 TLR6 TMCC1 TMEFF2 TMEM106A TMEM114 TMEM132B TMEM140 TMEM143 TMEM14B TMEM151A TMEM169 TMEM183A TMEM185B TMEM221 TMEM236 TMEM237 TMEM238L TMEM25 TMEM252 TMEM273 TMEM52B TMEM53 TMEM79 TMOD2 TMOD3 TMPRSS2 TMUB1 TNFAIP6 TNFRSF10C TNFRSF25 TNFSF12-TNFSF13 TNFSF13 TNN TNNC2 TOMM40 TOR1A TP53BP2 TPP1 TPST1 TRDMT1 TRIB1 TRIM15 TRIM25 TRIM43B TRIM5 TRIM6 TRIM66 TRIM69 TRIM77 TROAP TRPC3 TRPM6 TSLIG3A TSLIG3B TSPAN7 TTC23L TTLL9 TTYH3 TUBB2B TUBB3 TULP2 TXLNB TYMS UBC UBFD1 UBXN2B UGT1A9 UMOD UQCC3 USH2A USP44 USP49 UTY VCAN VCPIP1 VEGFC VEZF1 VIPR2 VNN1 VOPP1 VPREB1 VPS41 VPS8 VSIG4 VSIG8 WDFY3 WDR18 WDR31 WDR64 WDR87 WFDC2 XKR9 XRCC4 YIPF4 YIPF5 ZBED5 ZBTB1 ZBTB14 ZBTB45 ZC2HC1B ZCWPW1 ZDHHC20 ZDHHC9 ZEB1 ZFP37 ZFP69 ZMAT5 ZNF248 ZNF251 ZNF268 ZNF275 ZNF277 ZNF28 ZNF280A ZNF281 ZNF320 ZNF333 ZNF384 ZNF429 ZNF462 ZNF572 ZNF585A ZNF608 ZNF618 ZNF641 ZNF662 ZNF671 ZNF695 ZNF7 ZNF701 ZNF710 ZNF717 ZNF728 ZNG1B ZSCAN12 ZSCAN18 ZSCAN22
